Paper: PMC7822659
Source: Rummagene, which extracts columns of genes from supplementary tables. Genes are given as human symbols even where the study used another organism, and not in the table's order.

Column: BMRI2021-6658115.nxml--Gene_symbol
Caption: (Table 9). The information on the ceRNA network for lncRNA-miRNA-mRNA ceRNA are shown in **Table 10**  The lncRNA-miRNA-mRNA ceRNA regulation networkKLF3, MYBL1IRAK1, HNRNPD, TRAF6, MMP16, RARB, NOVA1, SLC10A3, ZNRF3PHF20L1RASEFAIF1L
Genes (10): BRS3, FFAR3, PTGER1, AVPR1B, PIK3R1, S1PR1, F2R, OPN4, CCL4, ADRA1A
